Gene lists read by software from the paper's tables and supplementary files (Rummagene). Names were converted to human gene symbols, whatever the organism studied; row order is not kept.

Genes (6): GAPDH, TRPV2, TRPV3, TRPV4, TRPV5, TRPV6
Column: JIR2020-2906845.nxml--Gene
Caption: SET (Human of Roche ®) and TaqMan probes for each gene as shown in **Table 1**  Primers designs from Universal ProbeLibraryTRPV2TRPV3TRPV4∗TRPV5TRPV6GAPDH

Paper: PMC7231094
